Gene lists read by software from the paper's tables and supplementary files (Rummagene). Names were converted to human gene symbols, whatever the organism studied; row order is not kept.

Genes (37): ACLY, APP, ATP6V1A, BZW1, BZW2, CCND3, COPS5, COPS9, CS, CYB561, DNAJB9, ECHS1, EIF4G2, ELOVL5, EMP2, ENSA, ERLIN2, ETFRF1, GLRX5, HERPUD1, LSM8, MAP1LC3B, MID1IP1, NDRG1, NDUFB3, NME7, PPP1CB, PRKX, RAB28, RPP30, RPS6KA1, SLC25A30, SLC2A1, TPD52, WDR1, YWHAZ, ZRANB2
Column: pgen.1005561.s007.xlsx-Sheet1-Supplemental_Table_1_genes_dysregulated_upon_PPP2R5C_knockdown_in_cell_culture
Caption: knockdown. This identified 11 down-regulated and 49 up-regulated genes upon PPP2R5C knockdown (2-fold cut-off, **S1 Table**)  Genes dysregulated upon PPP2R5C knockdown in cell culture.(XLSX)  Click here for additional data file

Paper: PMC4595073
